Paper: PMC8210586 (part 2 of 5)
Source: Rummagene, which extracts columns of genes from supplementary tables. Genes are given as human symbols even where the study used another organism, and not in the table's order.

Column: JEM_20210582_TableS16.xlsx-SupplementaryTable_16-Unnamed_1
Genes (213): BIN2, HSP90AA1, XKR7, WIPF1, LRP1, ADORA1, P2RY6, PRKCD, PLD2, XKR8, SYK, IGLL5, FCGR1A, FCN1, SPG11, TYRO3, PIK3R2, CLEC7A, CDC42SE1, HAVCR1, NCK1, ICAM3, ALOX15, WIPF2, PLPP4, TGM2, SCARB1, TLR4, RHOH, ELANE, ITGAL, VAV2, GATA2, TUSC2, CEACAM4, RAC2, PIP5K1A, XKR9, ABCA7, CD47, NCF2, C4B, BAIAP2, VAV3, ELMO3, TXNDC5, MST1R, MYH2, CD36, TREX1, ANXA3, MESD, RAB20, RAB14, PRTN3, FYN, DOCK1, ACTG1, MARCO, ITGB2, XKR5, RAB7B, TREM2, RAC1, MERTK, VAV1, LTAP1, GSN, ARPC3, ADORA2A, EIF2AK1, RUBCN, RAB34, CORO1A, ACTR2, UNC13D, SRC, CEBPE, LBP, PTK2, ACTR3, ABCA1, PIK3CB, CD14, CYFIP1, TYROBP, CORO1C, PAK1, FCGR2B, NCKAP1L, HMGB1, MYD88, RAB39A, MAPK3, ABL1, LYN, RHOBTB1, PLD4, SH3BP1, ARHGAP12, TULP1, ITGAV, WIPF3, CD93, PRKCE, MET, CRP, CYFIP2, AXL, ITGB3, BLTP1, ACTB, GAS6, PIKFYVE, LIMK1, RAB11FIP2, CD247, MAPK1, PLA2G5, MYO10, YES1, MBL2, IGLL1, LDLR, ELMO2, MYO1G, ADGRB1, MSR1, RHOBTB2, TM9SF4, ICAM5, ABI1, ITGB1, LOC102724971, MYO7A, NR1H3, IGL, CCR2, CD3G, COLEC12, HSP90AB1, CD302, PECAM1, GULP1, VAMP7, MFGE8, ELMO1, FCN3, TUB, SLC11A1, RAB7A, LEP, MYH9, PLA2G6, ARHGAP25, RAB5A, NCKIPSD, LYST, ITGAM, JMJD6, XKR4, PTX3, NCKAP1, SLAMF1, ARPC5, NCF4, DNM2, SFTPA1, FCN2, P2RX7, PLCG1, TAFA4, FGR, HCK, XKR6, SPON2, WASF2, THBS1, RHOG, ARPC1B, ARPC2, ANXA1, PEAR1, CDC42SE2, WAS, IGH, TICAM2, BRK1, IRF8, FCGR3A, FCER1G, PIP5K1C, LEPR, PIK3CA, PIK3R1, SRPX, AIF1, MYO1C, TMEM175, SYT7, ANXA11, LOC102723407, FCGR2A, ARPC1A, ARPC4, CLN3, CDC42, PLCG2, MEGF10, RARA, WASL, CRK, GRB2

Column: JEM_20210582_TableS16.xlsx-SupplementaryTable_16-Unnamed_2
Genes (483): SURF4, IDH1, LCN2, PLEKHO2, RAB10, ATP6V0C, SERPINB12, DDOST, VCL, ELANE, PGAM1, SIGLEC9, MLEC, CXCL1, CPPED1, GCA, NPC2, CTSB, PPIA, FOLR3, DIAPH1, LRRC7, OSCAR, MAPK14, PSEN1, FABP5, DYNC1LI1, SLPI, RAB7A, MAGT1, RNASE2, TOM1, ANXA2, CPNE3, ATP11B, CAP1, SERPINA1, COMMD9, ARL8A, IMPDH1, MANBA, HMOX2, RAP1B, RAB9B, MGAM, TNFRSF1B, CEACAM1, LAMP1, HEXB, RHOF, ARPC5, STOM, TSPAN14, CDC50A, HSP90AA1, PSMD12, CDK13, S100P, ASAH1, GLA, TNFAIP6, SLC27A2, PA2G4, CD33, ACAA1, CFD, AMPD3, COTL1, STBD1, ITGAX, GRN, ABCA13, CNN2, CEP290, B2M, CRISP3, LPCAT1, GUSB, CD68, HSP90AB1, ARHGAP9, MCEMP1, PGLYRP1, PRSS2, CHRNB4, ACTR2, CLEC4D, GOLGA7, MAPK1, SERPINB3, GPR84, RAB4B, IQGAP1, VAT1, DERA, HUWE1, RAB3D, SCAMP1, SLC2A5, ATG7, NIT2, PSMD14, ALDH3B1, NBEAL2, GHDC, SNAP25, BIN2, APEH, FCER1G, NDUFC2, SERPINA3, DOK3, RAP1A, PTPRC, RNASE3, HGSNAT, CALML5, GALNS, TLR2, HP, PRDX4, HSPA1A, C3, STXBP2, BPI, PSMD7, VAPA, RAB24, GSN, RAB31, DEGS1, VPS35L, ADAM10, CDA, PPIE, SELL, LILRB3, S100A7, SIGLEC14, HSPA1B, ALDOC, HLA-B, CD58, PSMD2, PGRMC1, CTSA, IQGAP2, CXCR1, PDAP1, HSPA8, SERPINB1, FCGR3B, RHOA, MS4A3, PSMC2, PPBP, ALOX5, DBNL, LILRA3, CFP, SLC2A3, ANPEP, PYGB, IMPDH2, PDXK, GGH, PKP1, FGL2, TUBB4B, ADAM8, CREG1, CCT2, RAP2C, MNDA, HK3, ADGRE3, AGA, NHLRC3, GSDMD, LYZ, IRAG2, CD177, CRACR2A, RAB3A, ORMDL3, APRT, ATAD3B, SIGLEC5, KCMF1, NFKB1, RAP2B, AGL, NCSTN, STK11IP, PRKCD, HMGB1, HRNR, DOCK2, ITGAV, SPTAN1, PKM, B4GALT1, TBC1D10C, PFKL, PLAC8, NRAS, CD300A, NCKAP1L, ORM1, RAB14, PYCARD, SVIP, MMP9, AZU1, MMP8, XRCC6, SYNGR1, GM2A, DYNLL1, DSG1, TIMP2, ANXA3, S100A9, CSTB, ATP8A1, ARSA, PTPRB, TCN1, DNASE1L1, SERPINB6, PSMD6, ITGAM, HVCN1, PSMA5, MGST1, CST3, CAT, LAMP2, RHOG, CSNK2B, PSMC3, TUBB, COMMD3, CD63, CHIT1, ILF2, A1BG, FUCA1, PSAP, CYSTM1, AOC1, PRTN3, QPCT, PGM2, TMEM63A, FRMPD3, DPP7, ATP8B4, TRPM2, MPO, TCIRG1, SLC15A4, GPI, CMTM6, RAB37, LGALS3, LAIR1, DSP, GYG1, RAB18, OLR1, PGM1, SDCBP, MVP, PLD1, EEF1A1, CYBA, PYGL, ACP3, TMT1A, PRSS3, IGF2R, AHSG, HLA-C, CLEC5A, CAMP, MAN2B1, HPSE, DYNC1H1, CTSC, PRG3, FRK, DDX3X, CXCR2, VAMP7, BRI3, CD14, FCGR2A, CD47, TOLLIP, PTX3, AP1M1, DEFA1, SIRPA, C3AR1, PTPRN2, ACTR1B, DNAJC3, PTAFR, ATP11A, CD53, ATP6V0A1, AGPAT2, ACLY, ALAD, CYBB, ARHGAP45, PRCP, RAC1, YPEL5, DYNLT1, TARM1, SRP14, PSMD1, PAFAH1B2, S100A11, CKAP4, ADA2, LTA4H, FTH1, KCNAB2, DEFA4, CR1, CD36, STXBP3, PLAU, FAF2, CYFIP1, ATP6V1D, SNAP29, UBR4, OSTF1, PSMD13, RAB44, TICAM2, CTSG, SLCO4C1, S100A12, PTPRJ, HFE, VCP, LRG1, SLC44A2, MMP25, CD44, ADGRG3, GMFG, P2RX1, ARMC8, ATP6AP2, MIF, ANO6, PLAUR, VNN1, NFAM1, C1orf35, CD93, FCN1, FGR, AP2A2, DSN1, HEBP2, RAB5C, ALDOA, CLEC12A, ACTR10, CRISPLD2, MME, CTSH, TRAPPC1, PIGR, PNP, KRT1, VAMP2, CAB39, ORM2, CCT8, TTR, APAF1, UNC13D, TYROBP, RAB5B, LAMTOR3, PSMB7, CEACAM6, ADGRE5, ENPP4, PSMA2, KPNB1, LAMTOR2, CD59, LAMTOR1, CD55, ROCK1, TMEM179B, CAPN1, RNASET2, GLIPR1, PTPN6, FCAR, PSMD11, FPR2, CHI3L1, PRDX6, NFASC, PSMD3, CTSS, OLFM4, FTL, STK10, LTF, RAB6A, NME2, CLEC4C, PRG2, BST2, RAB27A, GLB1, CTSZ, CYB5R3, SNAP23, SLC11A1, RETN, DNAJC13, STING1, CANT1, LILRB2, ARG1, CEACAM3, C5AR1, PECAM1, ITGB2, PSMB1, GNS, MOSPD2, EPX, TMBIM1, DNAJC5, GSTP1, SERPINB10, DGAT1, CPNE1, HSPA6, EEF2, PTGES2, BST1, FLG2, FPR1, GDI2, S100A8, NAPRT, IST1, COPB1, C6orf120, DSC1, VAMP8, ITGAL, TXNDC5, CEACAM8, ERP44, QSOX1, SIRPB1, ARSB, TMC6, JUP, PADI2, CAND1, FUCA2, GAA, HBB, XRCC5, NEU1, CTSD

Column: JEM_20210582_TableS16.xlsx-SupplementaryTable_16-Unnamed_3
Genes (448): PAG1, CAST, N4BP1, PHLPP1, CDADC1, SERPINB1, DSE, OSM, SPECC1L, SFR1, TBC1D15, TMEM260, PIK3AP1, ANXA3, NDUFB3, CCNL1, TRIM25, CASP1, NLRP3, IL1RN, TRIM5, HRH4, SLC25A40, SIPA1L1, EIF2AK2, HAT1, SH2D3A, MINDY3, SLC30A7, RASA2, SLAMF1, ATAD2B, ARID5A, TNFSF13B, TECPR2, CYB5D1, CCRL2, EXT1, HLX, GRAMD1A, SLC25A28, LMNB1, SLC43A3, TCN1, NFKBIA, AP1AR, ECT2, SAMHD1, MARCHF3, TMEM205, PTGER2, PUS3, GABBR1, PGRMC1, GBP1, TFEC, TUBD1, CRISP3, FKBP5, HP, ALDH2, PFKFB2, ARLN, CHCHD7, IL1A, MSMO1, POR, TFDP1, PECR, PRR5L, DOT1L, WDR11, SLC25A12, BAZ1A, CISH, ENPP2, CD48, CD177, B4GALT4, CASP5, LIMK2, TPT1, SLC11A2, PRDM1, MCTP2, RFX5, TLR5, HGF, BCL3, DYNLT3, WDFY3, C3, ARG1, CD44, UBE2E1, SLC51A, TMED8, ACSL3, IDI1, RALGDS, P4HA1, CEACAM1, UGCG, EPAS1, IL18R1, ZNF107, TFDP2, KL, ST6GALNAC3, PGS1, ACSL4, FMNL3, TMEM185B, DUSP16, SLC37A3, GK, UPP1, STAT4, PRDM8, CSRNP1, MX1, RANBP2, ZNF445, EPG5, MMP9, ANKRD22, CDKN1A, GPR65, FOSL2, SYNE1, FERRY3, EXOSC4, TFRC, SIK3, LAIR1, FGD4, CEP135, HIF1A, LCN2, RELB, EMB, IFI44L, RHBDF2, SERTAD2, FCRL1, CLIC4, ICAM1, CYSTM1, IL6ST, ETS2, IKBKE, ANKRD55, TRAFD1, CD69, DENND1B, FAS, IL1B, MCEMP1, IFIH1, ATP13A3, RIGI, SEC22B, GADD45B, FAM222B, ZNF250, VNN1, TNFAIP3, SLC7A5, ACER3, MLH1, ARL5B, TRAF3, ATP6V1C1, SLC9A8, MR1, TRAF1, ALAS1, LACC1, MTRR, IRAK2, GRINA, IRAK3, IL10RA, ARAP2, HS3ST3B1, ERLIN1, STOM, GTPBP1, LGALS8, IVNS1ABP, PLSCR1, RLIM, ABL2, TTL, ADM, PPP4R2, GTPBP2, RAB29, KLHL5, FNDC3A, SOCS3, FLOT1, MTHFS, GBP3, DMXL2, G0S2, SIPA1L2, CLC, DDX60, SLC39A8, RAB43, PFKFB3, DIAPH2, EHD1, NEDD4, XBP1, SDHAF3, SPP1, PROSER1, MAD2L2, VAV1, TES, IER3, SLC36A4, MLLT6, PLIN5, BPI, RELA, JMJD6, CTSH, F5, ZC3H12A, TRPS1, CD14, MEI1, GCH1, DUSP3, APOL6, DAPP1, ZNF276, GALNT1, EPM2AIP1, C3AR1, MSRA, ADGRE1, XRN1, SMG9, GPR84, PHACTR2, DENND2D, FFAR2, SDHC, SLC1A3, ELMO2, FBXO9, ANKRD12, NFKB2, ORM1, IL18RAP, AZIN1, HK3, LSM6, CNIH4, TBC1D8, DNAJA1, TRIB1, LAMP3, RNF144B, P2RY14, IFI44, GPAT4, RB1, HIVEP2, VPS9D1, DDIT4, WSB1, TDRD7, CAMK1G, FFAR3, CD59, HPR, RIPK2, RSBN1, CYBB, CLEC5A, SLAMF7, HSP90AA1, VILL, ATG7, LIMS1, BATF, ARHGAP24, SAMSN1, PLK3, ERAL1, HIVEP1, MARCKS, HELB, C21orf91, PIM2, HERC5, APOO, DRAM2, NFKBIE, OAS2, ORM2, HCAR2, CHD1, NDUFAF7, TWSG1, EPSTI1, OLR1, CFL2, FBN1, FCAR, SEL1L3, TNIP1, BATF3, SPINT2, CASP10, SPATC1, CCL20, SGPP2, JAK2, LDHA, MCTP1, EZH2, BST2, MSL3, HSPA1A, TIFA, NME8, FNDC3B, CLEC6A, CD274, SRP54, CAPG, RALGAPA2, PLD1, NFKBIZ, SLC44A1, LDLR, LACTB, NSUN7, AZI2, FBXO6, ENTPD7, EBLN2, CGAS, BCL2A1, JOSD1, RALGAPA1, ITGA6, USP53, FAM177A1, GK5, ZC3HAV1, B3GNT5, NBN, SMAD3, DCUN1D3, PDSS1, RABGEF1, SERPINB9, VOPP1, HDGF, IL4R, SNAPIN, OLAH, MAPK14, TCF7L2, DENND5A, NSUN6, RAP1B, CEPT1, TNFRSF10D, GPR141, NR6A1, SH3BP5, RHOH, NECAP2, GAS7, ARID4B, HSPA1L, HCAR3, PRPSAP1, DDX21, PSTPIP2, BCL2L11, UBE2F, HPGD, RCHY1, UBA6, GK3, GALC, CHI3L2, SMCO4, AGFG1, PML, ATP11B, GNA15, UBR1, EGR1, ERI1, METTL9, TENM1, STX11, DUSP5, PLEK, MMP8, PTX3, TIPARP, ATP2C2, CD24, SORT1, GPR160, MLKL, CLEC4D, NLRC4, BIRC3, MAP1LC3A, PLAGL2, OAS3, ACVR1B, ZHX2, HSPA1B, POC1A, LILRA5, RAB20, LOXHD1, ARSB, PTPN2, ST3GAL4, CRTC3, ACSL5, GPR132, UGP2, TNFAIP6, TMEM165, S1PR1, SMPDL3A, CXCL10, SPATA13, NDST2, GYG1, CHORDC1, B4GALT5, NFKB1

Column: JEM_20210582_TableS16.xlsx-SupplementaryTable_16-Unnamed_4
Genes (898): GALNT14, FBN2, JAG1, CD164, GGT5, GBE1, NXN, ALOX5, LGALS1, SCRG1, MMP8, PPA2, TNFAIP8, TMEM33, ENO1, CST7, H2AC8, KIF1B, BTBD19, ROPN1L, SLC39A8, CACNA1E, MCMBP, PIGK, PRNP, FRMD3, UBQLN2, ALPL, ATP11B, GJB6, SLC16A6, UNC5A, MAFG, XBP1, ENDOD1, PLBD1, ACSL1, GPAT4, PNPLA1, MACROH2A1, METTL9, HK3, TLK1, COPA, PDSS1, CARD6, PCMT1, SLC15A2, CD44, FGFR1OP2, H6PD, EPB41L5, USP47, CD24, CD177, NDST2, MREG, TMEM40, ABCB6, ERLIN1, CPSF2, CTSD, ERI1, FOXC1, IGFBP7, RPH3A, SLC9D1, STIMATE, PLIN5, MCTP2, CA1, ZNF608, ARSB, SLC2A3, HES1, AKIRIN2, CAB39, PRL, TUBB1, TENM1, HCFC1R1, NTSR1, CRISPLD2, UBE2G1, TOM1, SLC36A1, AIM2, SEL1L3, ACVR1B, TOR1AIP2, CPSF3, YOD1, APH1B, SDHC, MIIP, QSOX1, RAB13, PEAK1, VPS8, VSIG4, CYP1B1, IL21R, THBS3, SRPK1, DLC1, FGD4, FKBP9, ZEB2, SLC35A1, CLEC12B, CDKN2C, OLFM4, SMN1, CYFIP2, LGALS8, ADAM9, IRAK2, RNASE1, HGF, NOL3, PRDX6, ARL6IP5, DRAM1, KCNE1, SLC9A8, ANKDD1A, NRIP1, CENPO, GM2A, AQP10, H2BC12L, RHOU, PXYLP1, RASA2, FOSL2, RCHY1, LCN2, HNRNPLL, GSTO1, TG, MTMR3, LGALS3, LAPTM4B, GALNT3, MTDH, UGCG, OSBPL1A, FBXO7, CHIT1, KCNJ15, C11orf96, TGFB1I1, TMOD3, FLOT1, EPB42, FBXO34, SELENOT, GMPR, FOXQ1, SSH1, DYNC1I2, BCL6, ATP6V1C1, PAM, DMTN, ANXA3, MYRIP, DIAPH2, GYPB, ATP5MJ, ARB2A, DNAJC5, CLEC1B, TWIST2, FAR1, ARMC12, SMOX, LMO2, ACSL4, ROGDI, SPMIP8, RALB, MILR1, PXK, PUDP, ITGAM, EHD1, VAV3, IL18RAP, RSBN1, E2F2, DNAAF1, SMPDL3A, ITGA2B, MPO, SLC51A, CTSA, FRMD4B, MYL6B, C8orf88, PF4, GPR160, YWHAQ, MAP2K6, YIF1B, ITPRIPL2, PRKCE, LDLR, RNF141, UPP1, CEACAM21, HOMER3, TGFBR1, ACRBP, LTBP1, IL18R1, HHEX, CHCHD7, IQGAP2, SOS1, SPTSSA, MUC1, PPP4R2, PIK3CB, MROH6, CATSPER1, INSC, TOMM40L, FERMT2, MYBPC3, CTSB, SLAMF7, FAM228B, ANKRD28, ZC3HAV1, PFKFB2, GADD45A, MMADHC, TNPO3, SIPA1L2, ORC2, CPNE5, HYCC2, NCKAP1L, MAN1A1, BCL2L1, F5, SYN2, POC1B, EXT1, RAB8B, IRS2, CCRL2, TRIM69, RPA4, TCF4, DGKH, RAI2, COQ3, USB1, ANKRD22, SLC40A1, RASGEF1A, DCTN2, PIGV, CD274, POR, TASOR, MINDY3, RAB31, TMEM70, F8, RIT1, MT1X, TMTC1, DNAJC13, ST7L, MFF, RPS6KA3, PIWIL4, GMFB, FKBP5, SMAD1, TCN1, SHOC1, BMX, DHCR7, SLC4A1, EHD3, ALOX12, KRAS, KRT1, PRG2, FABP5, ANXA1, SELENBP1, SGPP2, SCPEP1, LOXL1, CDADC1, MYL9, MAPK6, ACBD6, LDHA, GYG1, FCRLB, SPIDR, PRMT2, TFDP1, UBTD2, TMC5, TSPO, HDAC4, CRISP3, RNF144B, RANBP9, MCM6, FLVCR2, CFLAR, CAPG, SEPHS2, SPPL2A, BLVRB, MYO10, DEFA4, MAFB, HS3ST3B1, HAVCR2, RAB10, PHACTR2, ECHDC3, DHRS9, RSU1, STX1A, GAPDH, HLTF, GRPEL1, ORM1, CNIH1, FBXO9, TBC1D2, GAS7, PHTF1, PSPC1, SLC26A8, AKR1C3, SMIM5, GLIPR2, PTGER2, FGF13, SLC2A5, MT1F, TCN2, PHF21A, ZDHHC19, CTTN, PHKA2, ANKRD55, MAST4, ARL8B, AZIN1, LARP1, ATL3, RAP2B, EIF4G3, HERC2, ENTPD7, RAB32, DDIAS, CLU, IDNK, ABHD17C, VAT1, MAP3K20, RPL31, FHIP2A, CAPN13, WDR26, BST1, KBTBD6, SLC44A1, MTF1, TAL1, CLIP1, RGCC, SYT11, SESTD1, GLMP, EFR3A, TNFAIP3, ABRACL, AP3B2, EPB41L4B, ZNF438, MS4A4A, HPGD, MOCS1, WFDC1, PTX3, RNF10, SULT1B1, NOAZFP, PPBP, HEATR1, ETS2, BCAT1, RHBDF2, CENPW, CDKN3, PLSCR1, ZDHHC20, TYMS, DSE, LY6G6C, MSMO1, NMRK1, C9orf40, LRRFIP2, AIG1, PLP2, C1orf162, STX12, ITGA7, TSPAN2, RIOK3, DPY19L3, DGKD, CEMIP2, SEC24A, DOK3, UBE2F, MS4A6A, ITFG1, FNDC3A, PGD, CEACAM1, LRPAP1, ACP6, MTHFD2, SAP30, HPSE, EBLN2, LIMK1, GOSR2, CLEC12A, GRINA, HNRNPA1, CCDC18, CD55, RCVRN, CTRC, DDX60L, ANAPC15, TREML1, TYW5, CYYR1, PGM5, SIRT5, NLRP3, PCNX1, SORT1, TMEM158, SLC2A1, FCRL1, S100A7, NDUFAF1, DIPK1B, C1GALT1C1, ANK1, PPM1N, ETHE1, SPTLC2, LHX4, TIFA, C3AR1, AKR1C1, DUSP3, IL1R1, PGS1, PLGRKT, HMGB2, CEACAM6, TUBB2A, LILRA5, DACH1, HEXB, ATP5F1E, DYSF, PSPH, EXOSC4, ZNF254, VAMP5, PLA2G2C, DPYD, PCOLCE2, RSPH9, PHLDA1, PUS3, IL15, CNIH4, BATF, PLPP3, RNASE4, NSUN7, OAT, SLC37A3, GPR84, ACTA2, RIPOR2, CD300A, B3GNT2, PDZK1IP1, SERPINB1, IL1R2, CD99L2, CGAS, TLR5, CTSH, TBC1D8, APP, ATP8B4, SRD5A3, CDK5RAP2, HBD, C2orf69, PDK3, UBE2H, ARG1, CLEC4D, OTULINL, RNF146, TMLHE, EMILIN2, CD36, LNPK, LINS1, CYB5R1, ATXN1, ZBTB16, OTUD1, CEL, SOS2, STK3, AGTRAP, IDH1, THBS1, PECR, B4GALT4, SEC22C, CAST, IL4R, OLAH, GNA15, SUMF1, KAZN, HBEGF, LAIR1, TBCA, CLEC5A, PPP1R3D, IGF2BP3, SYNE1, SAMSN1, SLC30A6, MAOA, SLC24A4, GGH, EMC2, TP53I3, SLC36A4, ATP9A, EIF4E3, KLHL6, VNN1, GLDN, LACTB, CD163, ITGB3BP, TPM1, KDM7A, FAM20C, PPM1M, DSC2, AMPH, GALNT2, VIPR1, RNF175, GSR, CYP19A1, MAPK1, NETO2, MMP9, GABBR1, TBXA2R, OSBPL9, PNP, NRN1, ELMO2, TMED8, MXRA7, TMEM165, HP, SLC49A4, APMAP, SETD7, H2BC9, ARID5B, DR1, TOLLIP, ST6GALNAC3, ADAM10, KLF14, NAIP, SLC26A11, TES, ADAMTS2, PDE4D, CBS, BIRC5, LASP1NB, MEF2A, C19orf33, FKBP15, ABCA1, VWA5A, ARLN, TPST1, CIDEB, PRKAR2A, AGPAT4, AGFG1, HBM, CD48, MYLK, P4HA1, TMEM54, HSD3B7, PSTPIP2, INSL3, FBXW2, PROSER1, FERMT3, TRPS1, JAM3, RRM2, CSTB, H2BC21, CUX1, H2BC12, CD59, DYNLT2B, EPAS1, RALGAPA2, ADORA3, SH3GLB1, IFNGR1, EFEMP2, CENPU, MCEMP1, ELANE, NQO2, KCNMA1, ANXA5, SLC30A1, SEC62, KIF3C, LSM6, ITIH4, ERAP1, GNS, TSPAN5, SH3BP5, TDRD9, GNG2, CDC42EP3, ZNF443, MVB12B, HDHD2, OPTN, VPS9D1, TMEM92, MTARC1, LSMEM1, FUT4, ACAP1, ARHGAP24, ADD3, BNIP2, NT5DC3, NFKBIA, SGTB, AKAP19, TMED5, LNPEP, ARHGEF3, SDHAF3, KLF9, RIPOR3, PFKFB3, MS4A3, SGMS2, FCAR, TMEM119, FCGR1A, CEP68, FOLR3, TWF1, KIAA1958, SBF2, VPS54, FBXO6, YWHAZ, SGSH, COLGALT1, PTPRC, TOP2A, IVNS1ABP, AHSP, RP2, MAPK14, GYPA, KREMEN1, H2BC5, NLRP2, TRIQK, PDGFC, CEBPA, GCH1, BAMBI, SERPINB8, CLEC4E, KLF5, SAR1B, TRIM22, MAB21L3, SH3RF1, LEPROT, EMB, C9orf72, CHPT1, SNTB2, SMIM14, PLAC8, CA12, VWA8, SPATC1, RAB29, ZDHHC3, ACSL3, STOM, CPNE3, MFSD11, JAK2, ASPH, RAB3IP, JAZF1, CAPN3, FHIP1B, GNG11, GCLM, GRB10, MACIR, SMARCD3, TNPO1, PKIG, NFKBIZ, MYL12A, ANO10, MOSPD2, ERICH1, DDX3X, MARCHF5, SIL1, MCTP1, IRAK3, NDUFB3, OPLAH, CCDC71L, CSGALNACT2, AZI2, SLC22A4, ZNF250, KLHL2, ALAS2, CR1, ATP13A3, FAXDC2, MKNK1, PKM, BEX1, PRTN3, SPARC, CSGALNACT1, PRDX2, ADAM17, CCNB2, IFI27, MTRR, GPRIN1, RCL1, CDK5, KCND1, TMT1B, LTF, TPST2, ACER3, ANXA2, RHOC, RNF138, GCNA, PAG1, GOLGA7, TRPM2, NCOA7, RAB27A, PRMT5, YWHAH, ST8SIA5, RBMS1, LYPLA1, RGL4, ZNF281, ITGB3, TPK1, GUCY1A1, SERINC2, CKAP4, LRG1, PEAR1, MACF1, PIAS2, FKBP1B, VCAN, TRIM58, PTPN2, DDAH2, ITGB5, LONRF3, NKG7, DHFR, VAPA, TRMT6, RAD23B, ASGR2, KLHL8, SERPINA1, KIAA0930, RAB20, GAS2L1, UBE2J1, SNCA, TESC, FAM20A, SLC38A2, ZNF222, SLC11A1, WSB1, INHBB, CAMKK2, GSAP, KLF1, SLCO4C1, WDFY3, CLIC4, MGST1, EXOC6, SNX3, CCNA1, GOLM2, SERPINB9, NXT2, NME8, COPZ1, TMEM260, ELL2, ARL4A, SLC25A40, IL17RA, LTB4R, VILL, BEX3, MSL3, CEACAM8, RAB7A, IL6ST, EAF2, ESD, PIK3AP1, NLRC4, UPB1, NXF3, CRBN, SLCO3A1, CTSG, MPP7, CTDSPL, DAAM2, LATS2

Column: JEM_20210582_TableS16.xlsx-SupplementaryTable_16-Unnamed_5
Genes (440): TCIRG1, ATOX1, ATP5F1E, VCL, KIAA0930, ATP5ME, EFHD2, CREB5, TMPO, MAP3K8, EHD1, EDEM3, MT-ND6, RHBDF2, AGFG1, MT-ND1, RHOU, KLHL2, ATP13A3, RASSF3, SLC39A8, LTA4H, MT1X, SH3BP2, APOBR, EMILIN2, CSNK1A1, LILRA1, ACSL4, UBA1, SHOC2, SLC11A1, MT2A, IL4R, CYSTM1, FGR, SSH2, TIMP2, RNASE2, HMGB2, ACTG1, MAP4K4, LPGAT1, S100A9, ZDHHC20, EIF4E3, PTK2B, RBPJ, PLXND1, NPTN, PHC2, GYG1, RBMS1, ESRRA, NAMPT, CPEB4, PGD, S100A8, PTBP3, POLD4, PDIA4, BCAT1, CD36, NDRG1, IGF2R, CKAP4, SNX18, CCR2, RPS6KA1, NPLOC4, ABCA7, GCA, SOD2, UPP1, SULT1B1, UBE2F, PLEC, MTMR3, WSB2, ADAM9, HSP90B1, RAB31, CHCHD7, MSN, NUP214, SH3GLB1, PDLIM7, CCND3, PSTPIP1, DYNC1I2, COX17, CTSD, CAP1, LYN, THBS1, TMED8, C6orf62, RPN1, ADAMTS2, SGMS2, SELL, CRISPLD2, MBD2, ROMO1, IL17RA, MT-ND3, BLOC1S1, N4BP1, ACTN4, SIRPA, SGTB, CD55, SELENOW, CCDC167, MXD1, ATOSB, SERPINB1, RNF149, CEACAM4, TMEM170B, CD82, TAF13, MT1G, NFE2, RIN3, LTB4R, TM9SF2, MRPL52, GAPDH, HMOX1, SPCS3, MAN1A1, ASAP1, RIPOR2, PGAM1, ATP2A2, RAB8B, ITGAM, MCTP2, VNN1, CPD, GRINA, LCP1, MSL1, ADD3, FNDC3B, NICOL1, LGALS1, GNB1, STK38, LIMS1, CD63, MT-ATP6, HIPK2, DPYD, CCR1, CD93, CALM3, P4HB, IL1R2, MANF, PNPLA6, GOLPH3, C5AR1, PRKAR1A, CORO1C, FURIN, LILRA6, MT-CO2, CD53, LILRB1, ARID1A, CALR, PPM1M, ASPH, BATF, TRIP12, C3AR1, FPR2, SLC16A7, TOP1, MEGF9, CYBB, HIPK1, ASGR2, RAB5IF, SERF2, MT-ND4L, NDUFB1, PIM1, ACSL3, NLRC4, HELZ, JPT1, ADM, CLTC, MSRB1, ADAM10, CTSB, PLIN2, MT-ND5, HRH2, FAM107B, PLBD1, GNAQ, ATP6AP1, TMT1A, KLF7, GNS, ARPC4, WDFY3, TNIP1, LAMP1, GNG2, PAG1, FOSL2, SYK, NISCH, RAB27A, SELPLG, CMTM6, ACTR3, SAP30, CSGALNACT2, NAIP, GSR, S100P, NIBAN1, SLC2A3, SLC6A6, COX8A, RNF24, ETS2, JAK3, DTX3L, TPP1, TMBIM6, FLOT1, TNFAIP6, SKAP2, ALOX5AP, CDYL2, TBC1D10B, RETN, RUNX1, CAB39, LDHA, MCEMP1, SLC12A6, CEMIP2, SLC25A24, BCL6, ITGAL, METTL9, MTHFD2, RAB10, HSPA5, LILRB2, VCAN, KCNE3, PIK3AP1, VNN2, ANPEP, HECA, NBEAL2, PADI4, FPR1, B4GALT5, MS4A4A, MT-CYB, CLU, PLEKHO2, FLNA, GRK2, MAPK1, WSB1, FAM20A, PTPN12, RTN3, RP2, SMPDL3A, G6PD, IL6ST, PGK1, IL1RN, MAP2K6, LBR, ADAM17, RRBP1, EIF4G2, ANXA6, F5, RHOG, IRS2, PLAC8, TBCA, EHBP1L1, SLC36A1, P2RX1, E2F2, SLC25A37, NKG7, DICER1, LILRA5, KCTD12, WDR1, MTPN, NACC2, TAF10, STAB1, TMT1B, GM2A, PKM, CTNNA1, BASP1, AGTRAP, PLXNC1, PRKCB, CPT1A, STXBP2, SASH3, ACLY, CDK2AP2, APLP2, MT1E, RRP12, COX20, MARCO, CYP1B1, NFAM1, QSOX1, CSF2RB, TNIP3, HAPSTR1, ACSL1, LILRB3, HSPA1A, AQP9, UNC13D, CR1, FLOT2, IL16, GAS7, RAB3D, CD163, CCDC69, TPM3, NDUFA11, UBR4, SDF2L1, MAP3K1, VIM, GLUL, EIF4EBP2, PCYT1A, YWHAG, RNF144B, IRAK3, MOB1A, CFLAR, TRABD, RTN4, TLR8, SLC16A3, WDR26, RFLNB, LMNB1, CDC42EP3, HIP1, CAPZA1, MT-CO3, RASSF2, ATP6V1A, PIK3CD, SLA, CTSA, ATP6V1B2, TPST2, TSPAN14, ACTN1, NDUFA3, S100A12, CNIH4, HBB, DNAJC5, ACTR2, SIGLEC10, ATP1A1, JDP2, RAB13, POLR2L, IFI27L2, NFKB1, ARL4A, DYSF, HP, PADI2, ECE1, IRF2BPL, PROK2, RBM47, FBXO9, FAR1, CES1, MT-ATP8, SPATA13, PCNX1, IDH1, LAIR1, EMB, STOM, H2AJ, MYH9, LASP1, NIBAN2, HSPB1, SAMSN1, RASGRP2, GASK1B, UBASH3B, PTPRJ, S100A6, NUP58, CAPNS1, MYO1G, DOK3, ITGB2, IGFBP2, MT1F, EZR, IL10RB, RGS18, MAPK14, ACER3, TMEM167A, HIPK3, FES, FKBP5, MT-ND4, AGTPBP1

Column: JEM_20210582_TableS16.xlsx-SupplementaryTable_16-Unnamed_6
Genes (194): GCLM, SKAP2, PIM1, SUPT4H1, C19orf38, GRINA, RAC2, ALDOA, DCK, CCRL2, MPP1, BIN3, CSF2RB, RNASEL, CARHSP1, OGFRL1, CBR3, CCR1, RAB24, HP, CXCL3, CALM3, LILRB4, ABTB1, SFXN5, IER3, GYG1, ASPRV1, PPP1R2, IL4R, S100A6, SERP1, PYGL, IL36G, EIF4EBP1, ATP6V1G1, ATG3, LMNB1, GNG12, STK17B, SMPDL3A, PRTN3, TSC22D3, SRGN, PGLYRP1, EMB, MBOAT7, PGD, ATP11B, CXCR2, DHRS7, CDKN2D, LDHA, STEAP4, CLEC4D, FXYD5, FLOT1, TBC1D14, CD84, EGR1, MTUS1, RGS3, UBB, CD300LD, TXN, UBALD2, RBM3, UBA52, TMEM14C, MXD1, YPEL3, CLEC4E, GSR, IL1B, F13A1, PI16, CHI3L1, OSM, PICALM, GADD45A, PKM, KLF13, ANXA11, ADIPOR1, ARID5A, ELP1, LAMP2, BST1, SDCBP, C5AR1, CSTA, BTG1, SOCS3, RTP4, SLPI, RNF149, ANXA2, RND1, MSRB1, NUDT4, GPR146, GDPD3, CTSC, MAP1LC3B, TARM1, JUNB, IGFBP6, FTH1, SEPHS2, CEBPB, SLC40A1, GLIPR2, CDK2AP2, NCF4, F10, ARG2, MYD88, SLC28A2, C19orf12, PLSCR1, UBE2H, IFITM2, ALOX5AP, FABP5, SORL1, CAP1, DUSP1, CD14, BIN2, PKIB, SIGLEC9, PPT1, EMILIN2, ZYX, CAMK2D, SPI1, CD302, CYP4F2, ENO1, EDEM2, ANKRD33B, IER2, SNAP23, TACSTD2, GPCPD1, GDA, TONSL, RESF1, GCNT2, CSF3R, S100A11, MRGPRX3, PROK2, FCGR2A, TPD52, HDC, TALDO1, FGL2, GATM, LITAF, LRG1, SELL, PTPN1, GAPDH, H1-2, VCAN, SELPLG, TREM1, ID2, IL13RA1, UPP1, PNPLA2, HBA2, CD300LF, CTSD, GLRX, HEBP1, TSPO, MMP8, KLF2, MACIR, HOPX, SLFN12L, TGFBI, FBXL5, LILRB3, UBE2B, HBB, R3HDM4, NPL, SSU72, LCP1, PLA2G7, PILRA

Column: JEM_20210582_TableS16.xlsx-SupplementaryTable_16-Unnamed_8
Genes (86): TAPBPL, BCL2A1, DAPK2, CCL4, RUNX3, FYN, LAG3, UCP2, ENTREP3, PTGER4, GZMA, ABI3, SIPA1, MBNL1, IL21R, HLA-A, KIAA1671, MXD4, TAPBP, PRDX5, CBX4, ITK, ITPKB, ARL6IP1, LRRK1, HSPA5, CCL5, CXCR6, GLRX, RTP4, PRKCH, EFHD2, PLAAT3, RGS1, CD27, PDCD1, GZMK, FOXN3, GNG2, LAX1, TAP2, ARMC7, CD164, CD82, PFDN5, PTPN18, AKNA, CD160, VMP1, GRAMD1A, SLC3A2, HCST, TNFRSF1B, DUSP2, DTX1, CD3E, ZBP1, EIF4A2, FASLG, SHISA5, ISG15, PLAC8, STAT1, CD7, PSME1, CST7, PSMB8, CD3G, TOX, ADAM19, SH2D2A, NR4A2, CCL3, ARHGAP9, GZMB, IFIT3, RGS2, RGS3, PSMB10, GIMAP1, PTPN22, CD8A, ID2, STK17B, GIMAP7, GIMAP6

Column: JEM_20210582_TableS16.xlsx-SupplementaryTable_16-Unnamed_9
Genes (13): HLA-DRA, HLA-DMA, HLA-DQB2, HLA-DRB1, HLA-DPA1, HLA-DRB5, HLA-DQB1, HLA-DOA, HLA-DQA2, HLA-DOB, HLA-DQA1, HLA-DMB, HLA-DPB1

Column: JEM_20210582_TableS16.xlsx-SupplementaryTable_16-Unnamed_10
Genes (942): HTR7, TCF19, POLQ, CENPA, ZSCAN18, PMCH, ANKRD46, ARHGAP33, KIF19, STARD4, MSMO1, IRGM, RPL39L, TEC, MND1, MTURN, FCGR2B, KCNK13, RACGAP1, CDCA2, ECM1, RFX8, TMEM106C, RECQL4, SCMH1, FHIP1A, CNRIP1, H2BC15, CYTL1, CYB5B, CDKN3, CTH, CENPU, ZNF616, CKAP2L, MMS22L, TAS2R42, TUG1, H3C8, AUNIP, CLDN12, CAMP, CASK, EFCAB11, H2BC5, MYBL1, MEX3B, EXOSC2, CDT1, DCANP1, UCK2, HMGB3, KIF11, P2RY1, HAUS5, SLC7A11, FNDC5, HJURP, RAB23, RCCD1, AMDHD1, SC5D, PRIM2, H3C11, DNASE2, CAPN12, CDCA3, MCM10, TTK, FANCB, PTPN13, CENPP, PIR, GPR180, KIF4A, LACC1, MAGEF1, NUDT1, ODAPH, ACAP1, KIFC1, C21orf58, VPS13A, SYNGR1, HPGDS, H2BC13, SGO1, ACOT11, ASPN, KIF20B, CD101, KANK2, H2AC4, FIRRM, PRG2, LRP5, TMEM156, CENPM, HAUS8, CIMIP2A, NANOS1, OIP5, DHFR, GINS3, H4C9, RAD18, HACD3, PPIL1, ZNF778, IQGAP3, DHFR2, NEFH, CST7, PIF1, PTTG2, ODF2L, NUDT14, SFXN2, PRSS57, TROAP, MYB, KIF15, F13A1, SPIN4, KNTC1, DOCK4, NCAPG2, SLC1A3, ECM2, MMP25, TRIM36, BSN, PLK1, MELTF, HMGB2, MRAS, ISCA1, FANCI, CPAP, TIPIN, COL23A1, AACS, FSD2, PLAU, CCNB2, PROS1, C1orf21, CEP70, TMEM97, UBE2C, CRACDL, RTKN2, PRXL2A, TARP, CRAT, OTX2, TRPM2, FEN1, KIF22, MLC1, ELOVL6, CEP250, SKA3, TUBA1C, LRIF1, DLG5, TOP2A, RAD51AP1, BTG3, H4C6, FAM161A, HOXC13, RMI2, SMOX, PRIM1, FADS1, CENPK, SEC24A, MATCAP2, ACACA, PLAG1, H1-5, OR5AU1, H4C15, KNL1, TRPM8, SGO2, ADORA2B, CDK1, E2F8, PCLAF, RPS6KA2, C12orf75, GPR34, AKT3, DIAPH3, MAGIX, STARD9, HP, H2AC11, WDR76, EPB41L3, CD2, C4orf46, TWIST2, POLR1F, PKP1, OR2W3, GPR37, MCM4, BDH1, LIPI, NKG7, COLGALT2, UHRF1, ZNF519, IGF2BP3, SKA1, H2BC21, ATAD2, IGF1, RAB7B, HIRIP3, H2AC8, POGLUT3, PLEKHH2, DEPDC7, DPY19L4, MATN2, CCDC150, RNASE3, BARD1, SYNE4, NEFM, DMBT1, ARHGAP11A, SLCO2B1, CDC25C, ZWINT, ICAM4, SIDT1, PTGER3, CD226, MACROH2A2, TUBA1A, FEZ1, TK1, ALDH18A1, RPA3, DEPDC1, KLC2, CCNB1, CENPN, ERN2, TMEM14A, ZGRF1, ZNF175, FOXM1, STXBP5L, RAD51, GRIP1, OLFML3, FARP2, FABP5, SUV39H1, CDC45, SLC4A3, OVCH2, ZBTB8A, NREP, OCLN, EMP1, DNAH11, LIMCH1, ST7, H4C5, INCENP, CENPF, AK9, VANGL1, ZNF776, MICAL3, CHST10, NSD2, MARCHF3, SYT15, PALD1, MAGEB18, STAB1, BRIP1, TICRR, ZNF439, IL21R, ZNF367, H4C7, H2BC17, ENPEP, TYMS, ZNF347, CFAP53, MDC1, DTYMK, ZFP30, NAV1, IL1R2, USP13, SAPCD2, CDCA4, E2F2, TRIM59, POC1A, SLC25A48, LCTL, COCH, MCM7, ABHD12, H1-3, MAP10, TAS2R20, CDR2, CTNNAL1, GLO1, ENO2, PAQR4, F2, H1-4, SCD, EPDR1, MAD2L1, DNAH14, DTNA, RFC5, PPFIA4, H2BC9, HROB, USHBP1, ZNF470, FIGNL1, FBXO5, CNKSR3, TUBB, SLCO4C1, TIFAB, MT1M, DCDC1, CSTL1, OMD, ANLN, RRAS2, MALRD1, TPX2, AHRR, VRK1, HOMER2, NEK2, OR7C1, PLEKHA5, H4C12, CDKN1C, H2AZ2, JAM3, P4HA2, SLC2A1, OR2AK2, PDLIM1, PIMREG, MCM6, RAI2, OLFML2B, H2AC7, MSRA, FUCA1, OR4N5, BCAS1, SEC61A2, STIL, SPTA1, PPP1R42, GSTM4, IFNA16, EBI3, CENPI, TRIM58, INSIG1, HDGFL3, ZNF677, GALNT15, RFESD, MLF1, CFAP74, SMC2, BIRC5, CKS1B, MS4A3, PTGDR2, CCDC34, PHGDH, NCKIPSD, ADGRA2, TMSB15B, TRMT5, SPAG5, NOX1, SLC27A2, CDC7, AXL, CDCA8, APOLD1, SLC44A1, FBN2, SPNS3, RRM1, TUSC1, ALG9, RNASE2, DLGAP5, LRP11, SPC24, RAG2, PCDH19, ARID5B, CEP128, H4C2, DRC8, ITGB7, PROC, RAD54L, FHL1, THEMIS, SPATA24, SERPINF1, ZNF112, MTHFD1L, SESN2, ATP1B1, CD276, PFAS, LRP6, CCNA2, CEP55, SHCBP1, CLSPN, GGCT, MYL6B, H2BC12, MPHOSPH9, RRM2, ABCA12, OGN, MRPL35, NUSAP1, IPPK, PALM2AKAP2, PTPRD, NRP1, RAI1, KIF23, SACK1G, PRDM8, ADAM28, ZNF730, AZU1, FADS2, EXO1, H3C2, TTC7B, KIF2C, NDC80, DOCK1, MDN1, SLC39A14, SH3BP4, DSCC1, MTARC2, ARL6IP1, FCRLB, ATP23, GAS2L3, NKAIN2, CLEC5A, H2AC14, HACD1, MNS1, ARMC3, E2F1, ADAMDEC1, IGFBP2, GCNT1, TSPAN15, MTERF2, PTGR1, CCNE2, EPN3, H2BC3, PLXNA1, CDC20, ADORA3, DBF4, ADGRA3, LRR1, SALL4, H2AC15, LRP8, DNAJC3, TIMELESS, ASF1B, NT5M, SYT1, DCLRE1A, MAGI3, THBS4, DYNC2I2, BRCA2, TUBG1, NUCB2, PRDM1, E2F7, DBF4B, VSIG10, ADK, ESPL1, PHF19, TONSL, GNAO1, TEX30, ZC2HC1B, RNASE1, CBY2, TANC1, CPXM1, MTX3, PMP2, MCM8, NET1, MKI67, KIT, CENPQ, GNG11, WNT10B, ZNF382, SSX2IP, NLRC3, CLCN4, CTPS1, TRAF7, CENPO, BLM, CDK6, ARHGAP11B, KHDC1, SCML1, SLC38A1, RAD54B, TUBB6, XAGE5, MRC1, HTRA1, RASAL2, TBC1D22B, FGF7, NEMP1, SNX25, KIF24, DDX11, SMAD6, CHEK2, FBXO43, FAM90A7, RFC1, RASSF8, H4C3, MELK, TMPO, KCNE5, SHB, GINS1, CIT, STXBP6, BEND4, DHCR7, RFC3, OR9A4, UBE2T, SLC67A2, EBP, CHAF1B, NUF2, LPAR5, BEX3, HOXA9, TNFRSF21, UNC80, SAC3D1, PLK4, DCP2, TNS1, C9orf40, ANP32E, ABCG1, GEN1, BRCA1, HMGN2, CUL3, RUMY1, HES6, LPO, VCF2, TNFRSF25, ASPM, TMEM51, NDN, H2AC17, ZNF587, C14orf132, SMC4, DEPDC1B, TACSTD2, ZNF140, F3, ESCO2, SAMD1, GINS2, ZNF599, MYO1H, H4C4, AADAT, ABCA3, PAICS, PID1, ERI2, DNA2, IGSF10, ANKS1B, LDLR, ARHGEF10, CFAP46, ZNF699, TMEM45A, ZNF169, CBX5, LMNB1, HYLS1, GPR68, TTF2, WDHD1, DENND5B, CCDC152, CKAP5, PSAT1, EHMT1, MCM3, KNSTRN, S100P, SKA2, H2BC11, IGF2BP1, TBC1D12, CHTF18, H2AC12, H2AC13, WDR90, OLR1, CHEK1, HMMR, BIVM, NEMP2, YPEL4, FBXO4, DTL, CEP57L1, ELF5, OXCT1, KLK1, CCNF, PCNA, SEMA3G, LMNB2, AFG2A, NAALADL2, COL17A1, TMEM237, KAZALD1, ZNF418, H2AZ1, LRRC69, GPNMB, PTGFRN, CENPL, TMEM263, MAF, DIRAS1, SASS6, ZNF90, TUBA1B, LMNA, SLC29A1, GMNN, NCAPD2, ALOX15, DHCR24, EZH2, PTPN7, YEATS4, RUMY4, CDCA7L, MS4A4A, ATAD5, GABRB1, NFATC2, H2AC6, GJB3, PARPBP, AUTS2, BORA, ENPP2, SPDL1, ZNF569, PTTG1, GPR82, ATP10A, TMEM107, HTR1F, GGH, BUB1, STXBP5, EEF1AKMT1, GRB10, ITGA8, NCAPD3, FILIP1L, PRR11, RHOBTB3, PXMP2, PRR3, FSCN1, FUT9, KIAA0825, LMO7, GMEB2, SLC23A3, CELSR2, HELLS, RFC4, FAH, FANCG, TAF1B, TMEM212, PRTN3, ERCC6L, KIF18B, GATM, ACOT7, NSMF, SMAD1, ZNF850, SNRNP25, FANCD2, H2AC21, MPO, PRELID2, CKAP2, LAPTM4B, CA8, NIPA1, ZNF154, P2RY6, MCM2, ITM2C, ZNF823, FKBP7, MEGF10, ACER2, GINS4, WEE1, SOCS2, LRRIQ3, CLU, MGP, KIF20A, MINDY4, JAM2, LOC100507221, GCNT3, SLC25A10, LIN9, ZNF268, NUPR1, MTMR2, FANCA, PER3, M1AP, LOC389831, RIBC1, NEURL1B, CTSG, NUP155, C19orf33, STAG3, PKIB, MICALL2, MMD, SACK1D, H2AX, IRX3, UNG, ACRV1, ROBO1, ZWILCH, MSRB3, LAMC1, SFTPD, DDIT4L, H4C1, CDKN2C, CDCA5, PMP22, KCTD1, SELENOP, STMN1, POGLUT2, NUCKS1, CDC25A, MN1, CCNE1, MYLK3, DEPTOR, SLC9B2, DNMT3B, CYP51A1, NT5DC2, OR1L8, SPESP1, FAM171B, NAV2, CCDC190, PHLPP1, CABLES1, MACIR, PRELID3A, BAG2, ELOVL3, AKAP5, CENPE, ZNF257, NCAM1, MTFR2, ZNF124, H2AC16, BEND6, SPIRE1, PARP15, ARHGEF39, PLEKHG7, SPAG6, SERPINB2, FN1, H4C13, DSN1, FGGY, GGT5, LRRN1, TEDC2, H4C16, H2BC14, SQLE, KIF14, RGL1, POLA1, AURKB, ZNF256, CDCA7, CTTNBP2, UBE2S, CKS2, HASPIN, CEP78, LRRC58, ASNS, ELANE, CENPH, TRIP13, ZNF695, CCDC15, SPATS2, DNAJC9, MAGOHB, SERPINB10, LIG1, RBL1, ZNF547, RIMS3, ADCY3, RDM1, H2AC19, PKP4, VIT, PDE4D, ORC6, CTDSPL, ADRA1D, C14orf39, SREBF1, PLAC8, H4C8, ITPK1, MYBL2, CENPW, ABHD17B, MTBP, SLC4A5, FTCDNL1, CDC25B, SFXN1, H1-1, PRC1, FRMD5, TUBB4B, CD109, GTSE1, RNF43, H2BC18, ANKRD50, TNNT1, DGKB, PIK3C2B, SEMA4F, CNR2, TDP1, ESPNL, RGS17, SPC25, PASK, FOSL1, HYAL3, SLC1A4, DENND11, BUB1B, PANK1, MRC2, NFXL1, HNF4G, AURKA
